Paper: PMC5674817
Source: Rummagene, which extracts columns of genes from supplementary tables. Genes are given as human symbols even where the study used another organism, and not in the table's order.

Column: 12711_2017_354_MOESM14_ESM.xlsx-Additional_file_14_Table_S10-Unnamed_8
Caption: Table S9, whereas 83 genes were extracted from the Churra-CCR intervals (see Additional file **14**)  Additional file 14: Table S10. List of genes extracted from the five convergence candidate regions (CCR) identified in this study as positive selection genomic regions in the Spanish Churra breed
Genes (77): EEF1A1, CLTA, VCP, TBK1, IL26, MSRB3, ATOSB, FAM221B, HELB, SPAG8, CIMIP2B, CA9, IFT27, GRIP1, NPR2, RECK, CREB3, RXYLT1, SINHCAF, CCNC, SIT1, ARHGEF39, PRDM13, FGFR1OP2, GNS, SAXO6, TAFA2, AVPR1A, KICS2, TBC1D30, CD72, IL22, STOML2, RGP1, GLIPR2, MON2, CACNG2, DNAJB5, SRGAP1, USP45, CAND1, TPM2, PIGO, IRAK3, FANCG, RUSC2, CCIN, MSMP, CCDC107, SPATA31G1, C12orf56, NCF4, HINT2, IFNG, AMN1, TESK1, DYRK2, TSTD3P, USP15, GBA2, TLN1, WIF1, RXFP2, RNF38, PAGE4, ITPR2, UNC13B, RPS26, INTS13, MELK, GNE, PPM1H, XPOT, PHF24, PVALB, TMEM8B, RASSF3

Column: 12711_2017_Article_354.nxml--Present_study; 12711_2017_Article_354.nxml--CCR_AustralianMerino-Churra
Caption: for the samples included in the validation analysis are in Additional file 17: Table S1**3**  Correspondence between the convergence candidate regions (CCR) identified in the core analyses between Australian Merino and Churra breeds (labeled as CCR1 to CCR18), with the CCR identified in the validation analyses performed by contrasting a small dataset of Spanish Merino and Churra sheep genotypes (labeled as CCR101 to CCR118)RegionCCR1CCR2CCR3CCR4CCR5CCR6CCR7CCR8CCR9CCR10CCR11CCR12CCR13CCR14CCR15CCR16CCR17CCR18
Genes (11): ACKR4, CCR10, CCR5, CCR1, CCR9, CCR6, CCR4, CCR8, CCR2, CCR3, CCR7

Column: 12711_2017_354_MOESM15_ESM.xlsx-Additional_file_15_Table_S11-Unnamed_3
Caption: Three other Merino-CCR regions, CCR16, CCR17 and CCR18, are located on OAR11, **15**  Additional file 15: Table S11. List of positional candidate genes included in the identified convergence candidate regions (CCR) that were highlighted by our survey with a list of 1459 genes including candidate genes related to traits of interest in sheep
Genes (15): RXFP2, CHRNB1, NCAPG, IFNG, DVL2, PVALB, TP53, CACNG2, ABCG2, ATP1B2, LCORL, SPP1, TPM2, SLC2A4, ACADVL

Column: 12711_2017_354_MOESM13_ESM.xlsx-Additional_file_13_Table_S9-Unnamed_8
Caption: Fifty-two annotated genes were extracted from the five Merino-defined CCR regions (see Additional file **13**)  Additional file 13: Table S9. List of genes extracted from the five convergence candidate regions (CCR) identified in this study as positive selection genomic regions in the fine wool Australian Merino lines
Genes (50): TNFSF12, CD68, IBSP, MPDU1, LCORL, TMEM95, SOX15, FAM184B, ACADVL, CHRNB1, TNK1, POLR2A, MEPE, NEURL4, GPS2, SPP1, ACAP1, DLG4, TMEM102, CLDN7, TNFSF13, SLC35G6, SAT2, ELP5, FXR2, SPEM1, ATP1B2, CTDNEP1, DVL2, NCAPG, SPEM2, KCTD11, SLC2A4, FGF11, PHF23, EIF5A, NLGN2, GABARAP, SENP3, ASGR1, TP53, EIF4A1, PKD2, TMEM256, DCAF16, AMBRA1, YBX2, SHBG, ZBTB4, ABCG2

Column: 12711_2017_354_MOESM6_ESM.xlsx-Additional_file_6_Table_S2-Unnamed_1
Caption: sweeps and previously described sheep QTL in these regions based on the Animal QTLdatabase [5**6**]  Additional file 6: Table S2. List of candidate genes considered in relation to wool-related traits
Genes (132): MSX1, DDX47, PRKCD, AR, HOXC8, TBC1D1, AKR1C3, PROP1, TGFBR2, PIK3R4, GPRC5A, TSPEAR, TGFB2, BMP6, ESR1, MT2A, MT3, CREM, RARA, S100A6, SRD5A2, PRL, KIF16B, MT1G, FGFR1, TAC1, IL1A, NBEA, CDKN1B, IL15, PDGFA, PPP3R2, LEF1, FGFR2, ARX, TLR1, ITGB1, IGFBP3, KITLG, PDGFRB, IGF1, PTHLH, CYP1A1, GCFC2, TGFB3, SRD5A1, FGF1, EGFR, IGFBP4, AQP1, SCD, TNF, MET, EPHA5, GJA1, FGF2, CDKN1A, ASIP, AQP5, IGFBP5, ALPL, IL6, NOG, TGFBR1, KRTCAP3, FOXN1, AREG, SLC9A1, MT1A, TPTE2, ESR2, MMP7, BRCA1, CYP19A1, HAS2, TNFRSF1A, HOXA5, PRRT2, PRKAR1A, PRKCZ, MSX2, TP53, PTH1R, FGF7, SLC1A2, HOXA7, FGF18, DVL2, BDNF, IL1B, CCNY, TCF4, PPP3R1, FGFR4, EGF, IFNG, HOXD11, FGFR3, PTPN3, CDC27, SLC25A5, BMP4, GHRHR, PTGER3, HGF, BMP2, HOXD9, SHH, TGFA, MMP2, AQP8, VDR, HOXD13, NTF3, SLC35A1, RARG, KRT38, HOXD12, CCNA2, PRKCA, ADRB3, YWHAZ, PDGFB, KCNK3, ZFP36, TGFB1, CTNNB1, RARB, GLUD1, NTF4, TFEC, ZHX2

Column: 12711_2017_354_MOESM21_ESM.xlsx-Additional_file_21_Table_S16-Unnamed_6
Caption: as orthologous of bovine TPI1, one rRNA (5S_rRNA) and two snRNA (see Additional file **21**)  Additional file 21: Table S16. Characterization of the intragenic SNP variations identified, through the processing of the WGSeq datasets considered, within each of the 18 convergence candidate regions (CCR) identified according to the annotation performed with the eVEP software (ensembl Variant Effect Predictor; for further information about the column field names see http://www.ensembl.org/info/docs/tools/vep/vep_formats.html)
Genes (31): TBC1D30, RUSC2, EEF1A1, RXFP2, DCAF16, TBK1, FAM184B, PPM1H, HELB, SPAG8, ACADVL, TMEM8B, SRGAP1, DLG4, CD72, IBSP, DNAJB5, RASSF3, IRAK3, RECK, PHF24, NPR2, GLIPR2, LCORL, NCAPG, PKD2, MEPE, CIMIP2B, LEMD3, TESK1, MSRB3
